Paper: PMC11450189
Gene lists read by software from the paper's tables and supplementary files (Rummagene). Names were converted to human gene symbols, whatever the organism studied; row order is not kept.

Column: 41698_2024_712_MOESM1_ESM.pdf-0-Unnamed_0; 41698_2024_712_MOESM1_ESM.pdf-0-Unnamed_1
Genes (16): IGF2 IGF1 IGFBP4 IRS2 IRS1 INSR IGFBP1 INS IGF1R IGFALS IGFBP5 IGFBP7 IGFBP3 IGFBP6 IGF2R IGFBP2

Column: 41698_2024_712_MOESM2_ESM.xlsx-ISPY2_DEG-Supplementary_Table_6_List_of_up-_and_downregulated_genes_in_I-SPY2
Genes (39): COMP GRP NR2F1 VPS18 LUM SFRP2 LAMP5 SPON1 PDGFRB PPP6R1 GNG11 SPOCK1 CILP COL10A1 COL1A2 FOXA1 SPARCL1 SFRP4 OGN HTRA1 COL1A1 ASPN THBS4 DCN TFF1 CDH11 RPA4 IGFBP7 POSTN PLAT MYH11 FAP SCGB2A2 CNN1 CPE AGR2 COL3A1 MFAP4 CD86

Column: 41698_2024_712_MOESM2_ESM.xlsx-SCANB_DEG-Supplementary_Table_7_List_of_up-_and_downregulated_genes_in_SCAN-B
Genes (336): FABP4 HIC1 PEAR1 MEDAG SELP ZNF423 ASPN EMILIN1 DES BMX ALDH1A2 LMOD1 ANGPTL2 SORCS2 RSPO3 KRT17 C1QTNF5 HTRA3 SGCA ABCA8 IGFBP7 GNG11 RECK RBMS3 RELN ANK2 FAM110D CTSK ECSCR AKAP12 SPON1 P4HA3 HTRA1 CHRDL1 CTSG TCEAL7 ELN SCARF2 ATOH8 THBS4 TLL1 ABCA9 CD36 ITIH5 NPR1 CAVIN2 FGF18 ITGA7 NNAT CD1C APOD CLDN11 FHL1 CPXM2 ECM2 NDN RUNX1T1 LEFTY2 SLIT2 JAM2 CCL21 AQP7 LEP AEBP1 SAA2 C1S CNN1 CCDC178 IGF1 ALDH1A1 SOD3 ADAMTS16 CILP EGR1 PTGFR PDGFRA DMD SPARC CDO1 ACTG2 RDH5 PROS1 ADIPOQ KCNIP2 TNNT3 GDF10 AKR1C1 ID4 AQP1 IL6 CES1 FST CILP2 GLT8D2 LAMA2 XPNPEP2 LAMP5 DCN PCOLCE GPD1 FHL5 OMD CCDC8 MMP2 LYVE1 FBLN5 TMEM119 TACR1 TNXB GAS1 TSPAN11 ABI3BP KLK4 KLK5 FCER1A CXCL14 PRG4 DPYSL3 IGFBP6 ABCA6 KIAA1755 CXCL12 PTGDS MRGPRF COL6A3 SCN4B SHE TPO C1QTNF7 FAM13C PLIN1 LOX PTH1R ECRG4 FAM180A PODN HSPB2 TMEM100 CCDC80 MYH11 THSD7B FMO2 ADH1C ITIH3 LEPR EPHA3 CHL1 TRARG1 COL6A1 PCSK5 MAB21L1 LGI4 CAVIN1 GLI2 FIBIN SLIT3 SSC5D BHMT2 PLN GXYLT2 LUM PGM5 AKR1C2 SNCAIP TCN1 PDGFRL C7 MEOX1 SOX17 STMN2 CPZ LRRC15 G0S2 EBF1 CIDEC ISM1 ADH1B CCDC3 ADAM33 CRISPLD2 DPT MFAP4 FRZB MUSTN1 OPRPN SPOCK1 RARRES2 PLA2G2A GRP LRRC17 PDE1A MAMDC2 LGALS12 EMCN FAT4 PLIN4 ADGRD1 COL17A1 XG BOC COMP THBS2 VEGFD SCN7A COL14A1 BNC2 PCOLCE2 ACKR1 TBX18 ZCCHC24 MFAP5 MMRN1 COL3A1 KRT5 RERGL CCN5 LRRN4CL CCL14 SFRP1 FAM162B NRN1 FAP SCARA5 DACT1 ALDH1L1 CAPN6 BHLHE22 FBLN2 FLRT2 SLC19A3 GREM2 DNASE1L3 STAC2 EMX2 HTR2B SVEP1 COL1A2 JCHAIN VSTM4 CCL19 CYS1 MMP3 ANGPTL1 FXYD1 HSPB7 SFRP2 HOXA7 NRXN2 MRAP HP CCN2 FAM107A LCN6 CORO2B GPIHBP1 ZFPM2 OGN CAV1 AOC3 MAP1LC3C BICC1 C1R TSPAN7 AOX1 INMT FSTL1 IL33 MYL3 CPXM1 NR2F1 TWIST2 SPARCL1 FMO1 F10 PI16 NGFR FREM1 OSR1 CADM3 F13A1 COL1A1 PTN HSPB6 JAM3 DEPP1 TWIST1 TSHZ2 SRPX FBN1 IGF2 FBLN1 LHFPL6 IGSF10 RBP4 HMCN1 CNRIP1 TNN FLNC MMP28 C6 PRRX1 CYTL1 CMA1 DACT3 SERPINF1 MMP23B CD300LG KERA TMEM130 CNTN1 PLAC9 SAA1 F2RL2 ADGRA2 PTGIS C8orf88 LPL CKMT2 GALNT15 CLEC10A CFH KRT14 TAGLN EBF3 PHYHIP GAS7 GEM MEOX2 PRELP SFRP4 TMEM132C ADAMTS2 GLI1 CIDEA CH25H CASQ2

Column: 41698_2024_712_MOESM2_ESM.xlsx-Combined_DEG-Supplementary_Table_8_List_of_genes_that_were_up_or_downregulated_genes_in_both_I-SPY2_and_SCAN-B
Genes (25): IGFBP7 THBS4 FAP MYH11 CILP COL1A1 GRP ASPN COL3A1 DCN NR2F1 SFRP4 HTRA1 SPOCK1 LUM SPON1 OGN CNN1 SPARCL1 MFAP4 COMP GNG11 LAMP5 COL1A2 SFRP2

Column: 41698_2024_712_MOESM2_ESM.xlsx-Hallmarks_Overlapping_genes-Unnamed_2
Genes (480): LY96 LAMB3 XPOT GPC1 NT5E SPARC CSRP1 MYH9 WNT5A PHLDA1 IRF8 FBLN1 PUS1 ITGAV PPAN PTPRM FBLN2 NRXN2 TAGLN SOD3 ID2 RFC4 FN1 BDKRB2 ZFPM2 COL11A1 ADAMTS5 EOMES TPM2 NFKBIZ SLC7A5 AIMP2 GPC4 NOP2 VCL PARVA POSTN PGF G0S2 HEY2 PRCP TGFBR1 CD36 SOCS2 LIF FBN1 COL17A1 HMOX1 CD55 SPRY2 BANF1 CERCAM CDH6 SLIT3 NEK2 SPARCL1 IGFBP7 TIMP1 GREM1 CAV1 CD40LG ANXA5 KLF2 BYSL TOPBP1 WNK4 RRP9 GNG11 SELP ADRA1B SH2B3 TFPI LIMA1 ABI3BP APOD ASNS DCN SYNE1 NR3C1 ITIH5 DPYD MMP13 SPOCK1 ANXA1 TSPAN7 GEM SGCD EGR1 RPL39L OXTR PLAU LGALS3 FERMT2 EZH2 ALDH1A3 CXCL12 ITGA6 CLDN5 ID1 EDIL3 CD48 AHR SNX9 SELL BMPR2 MEF2C FGFR1 CDK1 VDAC3 FSTL1 HTRA1 MMP11 C3 CNN3 GFPT2 LOX UNG NOTCH4 F2R FGF2 LPL ATXN1 SCG2 IGFBP4 GPR65 WDR74 IGFBP6 EFEMP1 CDH11 DPP4 MGLL CD86 AHNAK NOLC1 DOCK10 RHOB SH3BGRL2 PKIA TIMP3 MGP PLVAP PLAT GLI1 RBP4 MMD RNASEL SERPING1 NOP16 SWAP70 SLCO2A1 FKBP1B SPON1 SDC2 PIM1 EMP1 PDGFB MYH10 TNFRSF4 NOP56 THBS1 PRRX1 CFD DPYSL2 CEBPG SKI EFEMP2 HAS2 BATF3 PTGER2 GSN VCAN COX7A1 FAP MAPK11 PTGER4 CLEC4A GAS1 SKAP2 MYCN TSPAN4 MMP10 COL6A1 EDN2 PDGFA IGFBP5 SYT11 TNFAIP8 ARL4A CKS1B PDGFRB GADD45B MYL9 RUNX1 F3 NHP2 VEGFC MYBBP1A SFRP4 MARCKS SLIT2 SGCE RORA PIK3R5 PPP1R3C ANKH THBD ANO1 CLDN11 PARD6G COL4A2 EDN1 AMIGO2 EXOSC4 TTK VWF IL4R CFI ITGB1 PIK3CG CD69 HYOU1 IGF1 TSC22D1 CADM3 PCOLCE IPO4 PTPRC CPE NOC4L GJA1 FEZ1 SERPINE2 CTSK MYO1E C1R DNAJB4 SCHIP1 HSPD1 TNFAIP6 LRP1 PSMG1 PROS1 LEF1 TLR7 MCM4 CLDN14 ITGB5 CFH FYN LAS1L FSTL3 JAG1 WLS COL4A1 SGCA GABARAPL1 GADD45A TFB2M NAP1L2 TRIB2 PREB MAP1B FASTKD4 SLC29A2 F13A1 PAM SRPRB CPQ TWSG1 LSM4 FMOD PECAM1 EPB41L3 F2RL2 YBX2 DST FGL2 DPYSL3 COL6A2 CDH13 COL16A1 LAYN MXRA5 DKC1 DYRK2 TMEM100 MSX1 MMP2 PMEPA1 EGR2 PTPRE HS3ST1 DCTPP1 TGFB2 COL1A2 LXN EIF4G1 KLF10 SPRY4 A2M CD34 DGKH CASP4 FHL2 PHKG2 SMAD7 ICAM2 PTPN21 IL33 ACTA2 F10 ACVR1 PRKCA RRP12 IGFBP3 TJP1 SHE PVALB LAMA2 ADD3 CCND2 NTM MYLK MYH11 LPAR1 AKAP12 DENND5A ETV1 MMP3 LRRC15 GPR183 C1S ACVR2A ITGA7 EGR3 THBS2 RAB31 CCNB2 HGF RGS16 GZMK FBLN5 LDHC IMP4 EXOSC2 ACTG2 FOS TIMP2 CDH2 ADAM12 HSD11B1 CNN2 FHL1 HSPB2 PLK1 SATB1 MAP6 DUSP1 EIF4EBP1 ECM2 CD99 TGFB3 AURKA LOXL2 SCG5 PTGIS COL5A3 LTB PDIA6 TRO SRPX ECM1 KIF2C RGS4 PRNP TMEM97 ITGB3 MRTO4 JAM3 AEBP1 IRS1 MFAP5 CTSO NNMT ZEB1 AREG LTBP1 CTHRC1 CRLF1 MMP9 PLEK YIF1A GNG2 MCM5 LAMC1 SNAI2 LTBP2 LUM NCAPH HOPX CALD1 DUSP6 IL7R ACTA1 MMP14 BUB1 COL8A2 ITGBL1 TFPI2 LOXL1 TGFBI COL12A1 COL6A3 CDKN3 PRDM1 TGFB1 SSPN FAS VCAM1 COL1A1 VIM PMP22 SLC19A1 DLC1 TXNIP ETS1 PES1 MATN3 MYL7 COL5A1 EXOSC5 NRP1 COL15A1 CACNA1H IFNGR1 MAFB F2RL1 DNMBP ID3 GLIPR1 DOCK4 HSPA4L THY1 EIF4A3 IGF2 ETS2 GRK5 COMP TNNI3 SLC6A6 COL5A2 MMP16 BGN DAB2 COL3A1 CDKN1C NID2 HEY1 FST IL3RA CELF2 KCNJ8 ELN KHSRP GPNMB FARSA ADAM23 PPARG NEXN PDLIM7 INHBA CIDEA ACKR3 LGALS1 SPTBN1 TGFBR2 BCAR3 PLK2 KLF9 NEDD9
